Gene lists read by software from the paper's tables and supplementary files (Rummagene). Names were converted to human gene symbols, whatever the organism studied; row order is not kept.

Genes (18): ALPK3 ANKRD1 CTAGE4 DHRS2 DNAH17 DNAJB1 FCMR GPNMB HOXA2 HP HSPA6 LAMP2 MICOS10-NBL1 MMP24-AS1-EDEM2 PPEF2 RBM14-RBM4 TMEM140 TNFSF13
Column: KAUP_A_2480037_SM1430.docx-0-Unnamed_0

Genes (209): ACKR4 ADAMTS5 AKNA ALG1L2 AMBN ANGPT1 ANKRD37 ANXA1 ARK2C ARPC4-TTLL3 ART5 ATP6V0D2 BCL11B BEST1 BHLHE41 BIRC3 BMP2 BMP3 BMP5 BMPER BNC2 C12orf71 C1S CACNA1G CALML4 CAPN14 CARD9 CCR10 CD274 CDH20 CDH7 CFAP144 CHRNA4 CLK1 CLVS2 CNTF CNTN3 COL14A1 COL3A1 COL5A1 CRABP2 CRYZL2P-SEC16B CXXC5 CXorf58 CYP1A1 CYP1B1 CYP26A1 DBP DDIT4 DEPTOR DGAT2 DND1 DNLZ DUSP2 DYSF EBF2 EGLN3 EID3 EIF4EBP3 ELFN2 EMP1 ENPP5 EPAS1 EPSTI1 ETV5 FBN3 FBXO30 FEV FGFBP1 FLACC1 FLT1 FOXB1 FOXD2 FREM1 FSD2 FZD10 GCLM GNRH1 GPRC5A GPRIN2 GPX1 GRIN3A H4C14 HACD4 HMOX1 HOXA2 HOXB2 HOXB5 IFITM10 IGF2 IGFBP5 INSM1 IQANK1 ITGA8 KCNA4 KIF17 KLF15 KLHDC1 KLHL28 LIAT1 LILRA6 LOC102724813 LOC107987004 LSMEM1 LY6G5C LYPD1 MAGEC1 MAML2 MAML3 MASP2 MESP2 MFNG MLC1 MMP2 MPPED1 MXD1 MYO15B MYOM2 NHLH1 NOG NOL4 NPIPA7 NPTX1 NQO1 NR2E1 NR4A3 NRXN2 NRXN3 NUTM2G OR51E2 OSGIN1 OXGR1 PADI2 PAX7 PCDHGB7 PDE3A PDE4A PLEKHG4B PRDM16 PRDM8 PSKH2 RASL11B RENBP RGL1 RGS9 RNLS ROR2 RSPO2 RTL10 RTN4RL1 S1PR1 SAXO5 SCN11A SCUBE1 SEMA3D SIK1 SLC26A7 SLC2A4 SLC5A10 SLC7A11 SMAD6 SNCAIP SORCS1 SOSTDC1 SP9 SPDYA SPRY4 SPTBN4 SRMS SRXN1 ST6GALNAC5 STARD8 STC1 STYK1 SYNDIG1 TAS2R4 TEC TIGIT TIPARP TLE2 TLR5 TLR6 TMEM132E TMEM217 TMEM225B TNFRSF13C TNS1 TOX TOX2 TPH1 TREX2 TSNAXIP1 TSPAN12 TXNRD1 YBX2 ZFYVE28 ZGLP1 ZNF114 ZNF229 ZNF365 ZNF420 ZNF564 ZNF566 ZNF572 ZNF627 ZNF664-RFLNA ZNF699 ZNF785 ZNF860
Column: KAUP_A_2480037_SM1430.docx-1-Unnamed_0

Genes (30): ARLN ATG14 BRAF CCHCR1 CHKB CYB5R4 CYBA DCD DNAJC6 EPC1 FADS1 GUCY2C ITM2C MPDZ PKMYT1 PWWP3A RNASEH1 S100P SALL1 SATB1 SERPINA1 SHROOM1 SLC30A5 SMIM13 UGT2B28 YAE1 YAF2 ZDHHC18 ZNF143 ZNF764
Column: KAUP_A_2480037_SM1430.docx-2-Unnamed_1

Genes (160): AASDH ACSS2 ACY1 ADGRL1 AGAP5 AGBL3 AMACR ANAPC11 ARHGEF10 ARL6 ARMC5 ATAD2B ATG2B ATP7B ATR BKGD BRF1 C9orf72 CCDC39 CDC42EP2 CDCA7L CENPN CENPQ CLN3 CLU CNRIP1 CNTN1 COL18A1 COMMD10 COMMD7 COX11 CRTC1 CYB5R4 DEGS1 DENND1A DGKA DGKE DHDDS DHX35 DMAC1 DNAJB1 DPY30 DYNC2I1 EIF4EBP1 ELF4 FAM117B FANCA FBXL8 FBXW9 FEZ2 FHL3 FIG4 FMNL2 FNDC3B FOXJ3 FOXP4 GATAD1 GUCY2C H1-3 H2AC21 HABP4 HOXA11 HSBP1 IFT20 IGSF3 IGSF8 INPP5F ITPKC JMY JUND KANSL2 KCTD2 KYAT1 LDAH LMO7 LRRC14 LRRCC1 LSM5 MAFF MAPK15 MED9 METTL26 MICOS13 MRFAP1 MS4A14 MT-ND1 MUS81 NAA40 NABP2 NCBP2AS2 NFYB NOL3 NPM1 NPRL3 ODF2 PAGR1 PGK2 PKMYT1 PLCG2 PLEKHF2 POLR3K POTEF PPDPF PPP1R14C PPP3CC PRMT2IP PTRH1 PTS RBM23 RBM41 RNF7 RPGRIP1 RXFP1 SCYL3 SERPINA1 SIK2 SIRAL1 SLC25A40 SLC36A1 SLC5A6 SLIT2 SNAP47 SPATA33 SS18L2 STAT6 STX2 TADA2B TAF9 TBC1D1 TBC1D31 TET1 TGFBRAP1 TGIF2 TMEM14C TMEM237 TMSB15A TOMM6 TOR2A TRIM2 TRIM32 TRMT11 TRNAU1AP TRPM4 TUBB8 TXNDC16 UBOX5 UGT2B28 ULK3 UQCC6 URM1 USP4 USP6NL VPS39 WDR7 WRAP73 XYLT2 ZBTB48 ZCCHC7 ZNF395 ZSCAN26
Column: KAUP_A_2480037_SM1430.docx-3-Unnamed_1

Genes (46): A2M ADAMTS1 ALB APOA1 APOC3 ARL6IP4 BRD2 CADM1 CD99 CXCR4 CYP2J2 EEF2K EPDR1 F5 FARP1 HBA1 HBB HILPDA HLA-A HLA-B HLA-DPB1 HMOX1 IFRD1 ITIH4 LAMP2 LGALS3BP MCEE NAP1L2 NDFIP2 NFXL1 NLRP5 PDILT PLG PLIN2 RECQL RFC1 ROBO1 RSF1 SERPINC1 SH3BP5L STON2 TBC1D10B TOP2A TSPAN6 TXNDC15 VTN
Column: KAUP_A_2480037_SM1430.docx-4-Unnamed_1

Paper: PMC12282993
